Source: Rummagene, which extracts columns of genes from supplementary tables. Genes are given as human symbols even where the study used another organism, and not in the table's order.

Genes (176): MEI4, CPQ, SLC9B1, RAPH1, TRAPPC9, SPATA1, TAF5L, CLEC7A, CDC42BPG, RSRC1, ASIC5, CDH12, C4orf50, HORMAD2, BIVM, SLC12A8, EXD3, BBS9, AGBL1, GABBR1, CNNM1, KRTAP10-8, RCL1, CD34, SUFU, RNF144B, OR6C74, TMEM256, FAM171B, CRPPA, FLVCR2, WWP1, SLC9A9, INIP, TMCO4, C4A, MSI1, ADAMTSL1, CYP2C19, GLI1, CDK6, CUL5, AKAP9, MYO9A, KCNMB2, SLC26A8, IMMP2L, TSPEAR, FMO5, UBR3, KDM4C, EHD2, FSTL4, RCAN2, SLC2A9, CATSPERT, DOCK8, IGFBP5, RGS6, TREM2, TNIK, NELL2, RELN, RASGEF1B, SERPINA6, ABCC4, ZNF84, LUZP2, TMEM132C, UBAP2, SLCO3A1, MYL5, OR1L8, LRMDA, CDK14, KHDRBS2, ZDHHC8, EEF1D, CDH13, EFCAB6, WDR27, CREB3L1, PTDSS2, CEP128, GDPD4, EYA1, NRG3, PLSCR2, TACR3, STAG1, GUCY1A2, KDM6B, SNTG1, FST, SCAPER, SLC49A3, ZFHX4, TNFRSF13B, MUC2, CNTNAP2, NPFFR2, SLC4A10, TNFAIP2, IYD, RASEF, PROX1, ZNF469, LARGE1, CTSW, SCTR, KCNH1, EVC2, SETBP1, SIMC1, KYAT1, RNF220, LIF, SALL2, SLC38A12, IQGAP2, ABCD3, FBXL7, TRIB2, FOXG1, DKK2, PLXNB1, AKR1C1, IGSF11, CFH, CD163L1, SDK1, LRRC8A, EPHA6, DUX1, RORA, SHOC1, GOLPH3L, ITM2C, TTC29, LSAMP, ELMO1, KHDRBS3, CTNNA3, TM2D3, KCNJ3, TAS1R2, OR51F2, HPSE2, ARB2A, PNKP, MGAT4C, PHF21A, SYNGAP1, DRC11, NRXN1, CACNA1G, FZD3, GPR162, IL33, PITX2, MUC5B, ACVR1, GHR, ZNF804A, CA1, UBTD2, DPEP1, TMEM171, GRM1, CDH22, NLGN2, ESF1, ESRP1, IGF2, KCNT2, KCNT1
Column: 12864_2025_11328_MOESM2_ESM.xlsx-Table_S9-Unnamed_6

Genes (19): ZFHX4, CTNNA3, RAPH1, GHR, KDM4C, SDK1, SETBP1, ABCC4, STAG1, TMCO4, ARB2A, NRG3, CDK6, EPHA6, SLC9A9, CPQ, PROX1, RORA, TNIK
Column: 12864_2025_11328_MOESM2_ESM.xlsx-Table_S10-Unnamed_3

Genes (22): SDK1, FLVCR2, CTNNA3, SCAPER, ABCC4, STAG1, KDM4C, CDK6, GHR, EPHA6, SETBP1, SLC9A9, ZFHX4, TNIK, RORA, CPQ, PROX1, NRG3, RAPH1, TMCO4, OR6C74, ARB2A
Column: 12864_2025_11328_MOESM2_ESM.xlsx-Table_S10-Unnamed_7

Genes (148): NRG3, COPG2, KBTBD3, LPP, DZIP3, PPM1B, PITPNM2, CRISP2, GABRG3, DNAJC15, MAN1A2, PLCE1, LRMDA, GALNT8, CNBD1, ZDHHC11, NCAM2, MYO7A, KYNU, FRZB, UGT2B4, ANKFN1, OR51F2, CERS3, SPIRE1, ZNF836, ASIC5, SOX5, TNIK, TSPAN18, BBOF1, SGCD, SCFD2, SYN3, EDIL3, PALM2AKAP2, CD46, SCLT1, PPP3CA, OXCT1, CPNE8, RADIL, ARHGAP26, CREBRF, SLC9B1, NXPH1, SV2B, EVC2, AGBL1, MYO6, PPFIA1, CACNB2, SNX7, TMEM132C, RANBP17, CPQ, LUZP2, ULK4, GABPB1, DEF6, GRID2, ANKRD26, KCNH1, RFX3, A1CF, FSTL4, ZPBP, GTF2A1L, NR3C2, FAM20B, VWA8, MYADM, KDM4C, PIP4P2, SANBR, DLC1, TEX9, HORMAD2, RNF144B, PCDH9, MACC1, PLSCR2, SCHIP1, CEP128, HS3ST4, MAF, KCTD21, RPL7L1, VWA3A, NCKAP5, ARIH1, MGAM, ZNF438, NXPE2, ANO10, ITGBL1, TEP1, MEIKIN, NBEA, CUL5, EXT2, ACADM, GLYAT, FRA10AC1, ACOXL, OTOP1, CWC27, KANK1, SCAPER, RASGEF1B, GALNTL6, NRXN1, TTC7B, CCDC7, CDH13, LAMA4, XKR4, TACR3, MMD2, DKK2, TRPM6, ALDOB, MGAT4C, TDRD3, STXBP5L, RIPK1, SORCS3, PRKCA, FZD3, RASEF, OPCML, TAF5L, AGBL4, SERPINA6, FAM171B, COL25A1, KHDRBS2, CORIN, ESCO2, ZNF567, RCL1, SCG5, CASP14, RUFY3, ANO4, DOCK8, KLHL1, PGAP4
Column: 12864_2025_11328_MOESM2_ESM.xlsx-Table_S17-Unnamed_6

Genes (25): PPM1B, VWA8, ZNF438, AGBL4, GALNTL6, GRID2, LUZP2, SV2B, TNIK, LRMDA, DLC1, CWC27, CEP128, OPCML, GABRG3, EDIL3, KHDRBS2, NCAM2, NCKAP5, SOX5, COPG2, PCDH9, RCL1, KLHL1, SGCD
Column: 12864_2025_11328_MOESM2_ESM.xlsx-Table_S18-Unnamed_3

Genes (30): TNIK, EDIL3, GALNTL6, GRID2, KHDRBS2, PIP4P2, OR51F2, SPIRE1, CWC27, LRMDA, SV2B, SCAPER, COPG2, PPM1B, KLHL1, ZNF438, GABRG3, NCAM2, OPCML, RCL1, CEP128, GALNT8, LUZP2, NCKAP5, SGCD, VWA8, PCDH9, DLC1, AGBL4, SOX5
Column: 12864_2025_11328_MOESM2_ESM.xlsx-Table_S18-Unnamed_7

Genes (145): PLOD2, CCDC112, CA10, TMEM131, STXBP5L, CCSER1, PITPNM2, PLCXD3, NRDC, ZNF827, OR5AL1, AP1AR, CFAP54, PLCE1, SEMA5A, PDE11A, CNTNAP2, CERS6, RELN, DOCK2, ALDH1A2, VPS13B, BCO2, IGSF10, EXT2, RUFY1, CDK14, P2RY12, RASGEF1B, CDH8, ZNF804A, TACR1, CCDC7, FOXN3, DNAJC15, KLHL5, LAMA4, OR5AP2, DAPK1, SIMC1, ACYP2, LGSN, GLRA3, DCHS2, DAPL1, TSPAN18, RC3H2, SCAPER, SLC10A7, CAMK4, DEF6, CNBD1, OR5M10, TDRD3, ADAMTSL1, PDZK1, FBXL13, ANKFN1, TTC29, UBAP2, HCN1, EDIL3, PRKG1, PCDH9, MED12L, FYB1, PTPRT, FGGY, CMIP, TCERG1L, FSTL4, SIL1, TMEM232, SIK3, RANBP17, WDPCP, UGT1A6, CHCHD3, NXPE2, ABCC4, ADGRB3, ZCCHC2, FMN2, CPNE8, ME1, DYNLT2, COL23A1, KCNT2, GBP1, SENP6, TRPC6, EXOC4, CWC27, NEGR1, OR5M3, PKDREJ, ATP10D, PPP2R3A, ANKRD26, RIPK1, CDH18, PPFIA1, PLCB1, BBOF1, SLC15A2, ESCO2, VWA8, CCNH, LIPG, UBXN2B, SUGCT, PUM3, ZNF567, FANCC, COL11A1, LINGO2, CCDC42, CFAP221, VPS13A, SESTD1, RASGEF1C, HSD17B2, CD163, UNC79, ABCA3, IGSF11, UBTD2, SCG5, ODAD2, DYM, ARHGAP26, ULK4, SYCP1, DMBT1, RASAL2, ABCC3, FRA10AC1, BRD1, CFH, MGAT4C, QRSL1, RPL35A, SCFD2, HAUS3, KRTAP9-7
Column: 12864_2025_11328_MOESM2_ESM.xlsx-Table_S25-Unnamed_6

Genes (25): CERS6, FANCC, COL23A1, ALDH1A2, STXBP5L, PLCB1, VPS13B, FMN2, PCDH9, CDK14, ANKRD26, DAPK1, RELN, ACYP2, SESTD1, CWC27, SIL1, SCAPER, ADGRB3, ADAMTSL1, CAMK4, EXOC4, GLRA3, PRKG1, HCN1
Column: 12864_2025_11328_MOESM2_ESM.xlsx-Table_S26-Unnamed_3

Genes (28): PLCB1, ALDH1A2, EXOC4, FMN2, CDK14, COL23A1, RELN, STXBP5L, ACYP2, CAMK4, PCDH9, DMBT1, VPS13B, GLRA3, PRKG1, SCAPER, ADAMTSL1, FANCC, CERS6, ANKRD26, SLC15A2, SIL1, DAPK1, BBOF1, CWC27, HCN1, ADGRB3, SESTD1
Column: 12864_2025_11328_MOESM2_ESM.xlsx-Table_S26-Unnamed_7

Paper: PMC11871715
